Source: Rummagene, which extracts columns of genes from supplementary tables. Genes are given as human symbols even where the study used another organism, and not in the table's order.

Genes (27): CTNNB1, ALK, CDK4, NF1, KRAS, ATM, FGFR2, GNAS, PTEN, BRCA1, CDKN2A, APC, TP53, IDH1, ARID1A, SMAD4, RB1, ATRX, BRAF, BAP1, IDH2, MET, MDM2, POLD1, NRAS, RNF43, MSH6
Column: jcm-09-02854.nxml--Unnamed_0
Caption: When analysis was solely focused on pathological molecular findings (**Table 3**)  Summary of pathological molecular findings by sample typenALKAPCARID1AATMATRXBAP1BRAFBRCA1CCDN1CDK4CDKN2ACHECK2CTNNB1ERRB2ERRB3FGFR2GNASIDH1IDH2KRASMDM2METMSH6NF1NRASPI3KCAPOLD1PTENRB1RNF43SMAD4TP53Other

Paper: PMC7563385
